Gene lists read by software from the paper's tables and supplementary files (Rummagene). Names were converted to human gene symbols, whatever the organism studied; row order is not kept.

Genes (36): ABCE1, AVPR2, BMS1, CCT8, CTU1, DPH5, EIF3B, ELP3, ESF1, FEN1, GTPBP4, MCM7, MRPL19, MSS51, MT-ATP6, MT-CO1, MT-CO2, MT-CO3, NOP14, PGK1, POLR2B, RPF2, RPLP0, RPN1, SEPTIN9, SOX9, SRR, TIMM44, TOP1, TRAF3IP2, TRMT1, TRPC3, TSR1, USP7, WDR36, ZPR1
Column: 41597_2025_Article_5192.nxml-Table_4-Gene

Paper: PMC12217926
